Paper: PMC7387736
Gene lists read by software from the paper's tables and supplementary files (Rummagene). Names were converted to human gene symbols, whatever the organism studied; row order is not kept.

Column: mmc7.xlsx-Sheet2-symbol
Caption: Supplementary data 7
Genes (37): ACVR1 AKT2 CDC73 CEBPA ELF3 EPCAM EPHA7 ERRFI1 EZH1 FANCC FGF3 FGFR2 FOXL2 IDH2 IRF4 IRS2 KDM5C KEAP1 MITF MYC NUF2 PGR PHOX2B PMS1 PPARG PPM1D PTEN PTPN11 RAD54L RPTOR SDHD SMAD4 SMARCA4 SPOP STAT5B WT1 YES1

Column: mmc4.xlsx-genes-Gene_Symbol
Caption: Supplementary data 4
Genes (49): ATG4B ATP6V1A BRPF1 CCNG2 CDK13 CFL2 DNASE1L1 EEF2K EIF1AD EIF5A EIF5A2 GEN1 H4C5 HEXIM2 ING1 INO80 KCTD9 KMT5B LETMD1 LIMS1 LPGAT1 LSM12 MAP4K1 METRNL MRPL45 NCBP2 NIPBL NOTCH1 NSD2 NSUN2 ODC1 PELO PIEZO1 PPIB RCN2 RNF220 RPS6KA3 RRAGB SF3A2 SLC25A28 SLC27A1 STX4 SUV39H1 TOMM40 TRAPPC2 TRIM59 TSG101 USP5 YIF1B

Column: mmc5.xlsx-genes-Gene_Symbol
Caption: Supplementary data 5
Genes (89): ADCK2 ANO6 APOBEC3D ASH2L ATF4 ATP6V1A B3GNT7 C18orf32 C20orf96 CARS2 CASP7 CSNK2A1 CST6 DDHD2 DENND2A EIF1AD EIF3K EIF4EBP1 FAM107B FAM110A FAM43A FGFR3 FZD6 G6PC3 GAS7 HDHD3 HERPUD1 HSPA14 IFNAR1 IFNAR2 IL10RB ING1 INO80 JAG2 KCNK6 KIF12 KLF15 KMT5B LETM2 LPGAT1 LSM12 MAP4K1 MCEE ME3 MELK MKRN1 MRPL45 NAA50 NBR1 NCBP2 NICOL1 NSD2 NSD3 NUCLEOLIN OPA1 PGS1 PHF5A PLEKHJ1 PLXNA1 PPIB PPP2CA PPP6R3 PRRC2B PSMA6 PTTG1IP RBCK1 RCN2 RGP1 RGS3 RNF38 RPL3 RTN4 SERTAD4 SF3A2 SLC25A28 SLC25A32 SNU13 SOX12 SREBF2 SUMO3 SYNGR1 TACC3 TEF TLE3 TMEM106A TMEM222 USP47 YAP1 YIF1B
